Source: Rummagene, which extracts columns of genes from supplementary tables. Genes are given as human symbols even where the study used another organism, and not in the table's order.

Genes (17): ARL5A C18orf21 CCNYL1 CD320 CD58 DNA2 EFCAB5 EML1 F9 LEPROTL1 MAF1 MME NDUFC1 TCP11L2 USP31 VGLL4 WIPI2
Column: jcav15p5577.nxml-Table_9-Gene_Name

Paper: PMC11414613
